Paper: PMC5036180
Gene lists read by software from the paper's tables and supplementary files (Rummagene). Names were converted to human gene symbols, whatever the organism studied; row order is not kept.

Column: srep33879-s3.xls-Sheet1-Unnamed_2
Caption: Supplementary Table S3
Genes (11): ADIPOQ, APMAP, DMBT1, ECM1, FETUB, FGB, FGG, GPLD1, GPX3, PIGR, VNN1
